Paper: PMC8331269
Source: Rummagene, which extracts columns of genes from supplementary tables. Genes are given as human symbols even where the study used another organism, and not in the table's order.

Column: ECAM2021-5520015.nxml--Name
Caption: CALM, AR, and ESR1, which interacted with 122, 95, 94, 93, and 92 ingredients (**Table 2**)  Top 30 active ingredients or potential target proteins in the GD-active ingredient-enzyme-diarrhea networkQuercetinPTGS2HSP90CALMARESR1NOS2GCPRSS1FormononetinPTGS1beta-SitosterolPPARGSCN5ANCOA2CDK2PIM1F10ESR2GSK3BKaempferolCHEK1CCNA2DPP4MAPK14WogoninADRB2RXRA7-Methoxy-2-methyl isoflavoneF2
Genes (22): NCOA2, PIM1, ESR2, CCNA2, DPP4, ADRB2, PRSS1, GC, RXRA, SCN5A, F2, CHEK1, CDK2, AR, NOS2, F10, GSK3B, ESR1, PTGS1, PPARG, PTGS2, MAPK14
